Paper: PMC7688117
Source: Rummagene, which extracts columns of genes from supplementary tables. Genes are given as human symbols even where the study used another organism, and not in the table's order.

Column: pone.0242171.s008.xlsx-S5_Table-S5_Table_Gene_sets_enriched_in_old_mice_compared_with_young_mice
Caption: 1.68, 1.52, 1.48, and 1.54, respectively (Fig 7A–7D). These gene sets are listed in **S5 Table**  Gene sets enriched in old mice compared with young mice.(XLSX)  Click here for additional data file
Genes (68): ABCA6, ARCN1, ARFGAP2, ARFGAP3, ATXN3L, BAHD1, CAT, CENPV, CHRAC1, COPA, COPB1, COPB2, COPE, COPG1, COPG2, COPZ1, COPZ2, ELK4, FOXO1, FOXO3, FOXO4, FOXO6, G6PC1, HDAC1, HDAC11, HDAC2, HDAC3, HDAC4, HDAC5, HDAC6, HDAC7, HDAC8, HDAC9, HELLS, HMGA1, HP1BP3, KDELR1, LOXL2, MECOM, MTHFR, NR3C1, PER2, PLXNA4, POLE3, POMC, PPARGC1A, RETN, SCYL1, SETD7, SFPQ, SIN3A, SIRT1, SIRT2, SIRT3, SIRT7, SMAD2, SMAD3, SMAD4, SMARCAD1, SMCHD1, SNAI1, SOD2, SREBF1, TMED3, TMED7, TPR, TRIM63, VMA12

Column: pone.0242171.s009.xlsx-S6_Table-S6_Table_Gene_sets_enriched_in_young_mice_compared_with_old_mice
Caption: were -2.04, -2.00, and -1.93, respectively (Fig 7E–7G). These gene sets are listed in **S6 Table**  Gene sets enriched in young mice compared with old mice.(XLSX)  Click here for additional data file
Genes (162): APOD, COL11A2, COL12A1, COL14A1, COL15A1, COL16A1, COL18A1, COL1A1, COL1A2, COL23A1, COL27A1, COL28A1, COL3A1, COL4A1, COL4A2, COL4A4, COL4A5, COL5A1, COL5A2, COL5A3, COL6A1, COL6A2, COL6A3, COL6A5, COL6A6, COL8A1, COL8A2, DAP3, DDX3X, EIF2A, EIF2AK2, EIF2AK3, EIF2AK4, EIF2D, EIF4G1, FXR2, GEMIN5, HBA1, HBA2, KGD4, LARP4, MCTS1, MRPL1, MRPL10, MRPL11, MRPL12, MRPL13, MRPL14, MRPL15, MRPL16, MRPL17, MRPL18, MRPL19, MRPL2, MRPL20, MRPL21, MRPL22, MRPL23, MRPL24, MRPL27, MRPL28, MRPL3, MRPL30, MRPL32, MRPL33, MRPL34, MRPL35, MRPL36, MRPL37, MRPL4, MRPL41, MRPL42, MRPL43, MRPL46, MRPL47, MRPL49, MRPL51, MRPL52, MRPL54, MRPL55, MRPL57, MRPL9, MRPS11, MRPS12, MRPS14, MRPS15, MRPS16, MRPS17, MRPS18A, MRPS18B, MRPS18C, MRPS2, MRPS21, MRPS22, MRPS24, MRPS25, MRPS30, MRPS31, MRPS33, MRPS34, MRPS35, MRPS5, MRPS6, MRPS7, MRPS9, NDUFA7, NUFIP1, PPARGC1A, RPL10A, RPL10L, RPL11, RPL12, RPL13, RPL14, RPL15, RPL18, RPL19, RPL21, RPL22, RPL22L1, RPL23A, RPL24, RPL28, RPL29, RPL3, RPL30, RPL35, RPL35A, RPL36, RPL36A, RPL37A, RPL38, RPL39, RPL4, RPL7L1, RPL8, RPLP1, RPLP2, RPS11, RPS13, RPS14, RPS15, RPS15A, RPS16, RPS17, RPS19, RPS21, RPS23, RPS24, RPS26, RPS27, RPS27L, RPS28, RPS3, RPS4X, RPS5, RPS7, RPS9, RSL24D1, SRBD1, SURF6, ZNF622
